Paper: PMC7680997
Source: Rummagene, which extracts columns of genes from supplementary tables. Genes are given as human symbols even where the study used another organism, and not in the table's order.

Column: Data_Sheet_1.docx-2-Gene
Caption: patients into high- or low-risk groups was determined to be 0.184 (Figure 1 and **Supplementary Table S1**)  Click here for additional data file
Genes (20): OIP5, SHMT1, TCTA, PRC1, MTFR1L, NICN1, SPRYD3, BIRC5, ZNF844, OSCP1, CEP55, PLAAT3, RRM2, PRR11, TOP2A, XK, UFSP2, MELK, DTL, C16orf86

Column: fgene-11-569884.nxml--IRG_1
Caption: IRGPs with more stable prognostic significance to construct the model for calculating the IRGPI (**Table 1**)  Detail information about 14 immune-related gene pairs used to calculate immune-related gene pairs indexADMIFITM1NR2F1CX3CR1TNFRSF19TNFSF13BCCL4ARITGB2TNFSF13CSF3R
Genes (13): WNT5A, VEGFA, NOX4, RBP4, TNFSF13B, CHIT1, MICB, ITGAV, IFITM1, HLA-DPA1, CTSS, BTK, HSPA2

Column: fgene-11-569884.nxml--IRG_2
Genes (11): IFITM1, TNFRSF19, CSF3R, ADM, AR, NR2F1, TNFSF13B, CCL4, CX3CR1, ITGB2, TNFSF13
